Paper: PMC13107425
Source: Rummagene, which extracts columns of genes from supplementary tables. Genes are given as human symbols even where the study used another organism, and not in the table's order.

Column: JCLA-40-e70203-s009.xlsx-MMvsSig_Genes_of_MMblack_from_W-Supplementary_Table_S7_the_WGCNA_identified_Immune-related_hub_genens; JCLA-40-e70203-s008.xlsx-Supplementary_Table_S5-Supplementary_Table_S8_The_details_pertaining_to_the_WGCNA_identified_immune-related_genes
Genes (330): TRAT1, RHOH, CD52, JAK3, CSF2RB, DOCK8, FGR, IL1B, GPR171, LILRB1, BATF3, LGALS2, PIK3AP1, KLRD1, ITGAL, CYRIA, CD37, SRGN, RASSF2, TIPE2, GIMAP2, FPR1, CLEC4A, ARPC1B, SAMSN1, GPSM3, SRI, CTSW, C1orf54, FCGR2B, C1orf162, ADA2, ZNF267, ADGRE1, MS4A6A, PARVG, SEL1L3, JAML, CD300A, SLA, CCL3, AIF1, TDO2, CCL19, GGTA1, CD226, HLA-DMB, ZC3H12D, TLR10, ADAM8, KMO, EVI2B, CCL13, F13A1, SLAMF7, ACSL5, CCL22, FMNL1, CD27, ARHGAP25, CD33, HLA-DOB, LY86, TMEM176A, LST1, ARHGDIB, DOCK10, RBP5, LCP1, NLRP3, TTN, EBI3, GPRIN3, THEMIS, CSF2RA, CYTIP, ARHGAP15, CYP4F12, VCAM1, FAM78A, NR4A3, TLR8, CLIC2, VSIG4, CD4, CD48, ITK, ARHGAP9, PLAUR, CARD16, CHST11, PTPRC, CD180, FCER1G, IGFLR1, TFEC, UCP2, FYB1, VOPP1, CKLF, PRF1, CCR1, LPXN, TLR2, PIK3R5, PPT1, GBP5, TMSB10, SLAMF1, SLAMF6, RCSD1, RUNX2, IL2RB, DOCK2, CD300LF, APOBEC3G, RIPOR2, PTPRE, BTLA, ANKRD44, C1QA, SLC7A7, CD3D, HCLS1, CRTAM, SLCO2B1, RAB33A, IFI30, SELPLG, IDO1, LY96, MNDA, THEMIS2, CCL5, SAMD3, BIN2, SNX20, CD163, GMFG, SNX10, SELL, CCL18, NCF4, LTB, HCK, STAT4, EVI2A, C1QC, FCGR2C, LYZ, FCGR2A, LCP2, TRAF3IP3, TNFSF13B, CD74, AOAH, CALHM6, ARRB2, SIGLEC10, FLT3, CLEC10A, CD3E, CORO1A, TNFRSF1B, GPR183, CYTH4, CX3CR1, CPVL, GAB3, IKZF1, TLR1, SLC15A3, RGL4, IKZF3, C1QB, TYROBP, IGSF6, CD247, MPEG1, SLC40A1, P2RY8, TIGIT, CXCL11, CD53, CLEC4C, HLA-DPB1, PIK3CD, LYN, DOK2, PTPN22, LILRB4, CXCR4, ALOX5AP, SIT1, RNASE6, ST8SIA4, HLA-DRA, LAPTM5, C16orf54, ITGAX, IL32, SAMHD1, SASH3, LILRB2, CD14, GPR34, BCL2A1, ICAM3, CXCL9, FCGR1A, PIK3CG, HSH2D, TACC2, HLA-DMA, CD69, BCAT1, HCST, PLAC8, GZMA, RAC2, IL10, CCR2, ITGB2, WDFY4, IL7R, ADAM19, FOLR2, GPR65, FCN1, ADORA2A, PLAAT4, SPI1, SH2D1A, CD8A, FPR3, CXCL8, RGS18, CCL4, CAMK4, FCRL3, RHOF, ICAM1, MS4A4A, CD28, TBXAS1, HLA-DQB1, PILRA, NLRC3, CCR7, RAB29, MYO1F, IL10RA, NKG7, CXCL10, SUSD1, PTPN7, LGMN, CD86, COTL1, GZMK, CTSS, XCL1, BIRC3, SKAP1, TRABD2A, RUBCNL, SLA2, GZMH, C3AR1, CLEC4E, TNFAIP3, SLC12A3, SIRPG, LILRA4, NFKBIE, SH2D2A, P2RY13, CD6, CD84, VAV1, ICOS, GNLY, CST7, KLRC4-KLRK1, PLEK, ARHGAP18, EOMES, CCR5, MS4A7, CD2, HLA-DRB1, LILRB3, RGS10, CYBB, COL6A6, NEK6, ADAMDEC1, SH2B3, SLCO5A1, CCL8, MRC1, CSF1R, PSTPIP1, NLRC4, VNN2, RGS1, LCK, IL15, PVRIG, LIMD2, TOX, CD3G, KLRB1, CD209, IL2RA, CD163L1, PTGER4, SLAMF8, FERMT3, CCR6, AKNA, CD83, ITGA4, TMEM176B, GZMB, MMP9, IRF8, PIM2, IL2RG, UBASH3A
